Paper: PMC9054797
Source: Rummagene, which extracts columns of genes from supplementary tables. Genes are given as human symbols even where the study used another organism, and not in the table's order.

Column: 41389_2022_396_MOESM1_ESM.docx-0-Gene_name
Caption: Real-time PCR Detection System (Bio-Rad). The primer sequences used are listed in Supplementary Table **1**  Supplementary_material
Genes (5): ALDH1A1 BMP2 ENO2 NBL1 POU5F1
